Gene lists read by software from the paper's tables and supplementary files (Rummagene). Names were converted to human gene symbols, whatever the organism studied; row order is not kept.

Genes (16): CHMP3, CTNNA2, DHFR, GGA3, HECTD3, MTFR2, NCK1, NSUN4, PGS1, PHKA1, PHYH, S100P, SCG3, SERF2, TBC1D5, TSTD1
Column: 12943_2025_2235_MOESM1_ESM.xlsx-Supp_Tab_5_Organ_signature-Supplementary_table_5_List_of_genes_for_organ_signature_generation

Genes (6): BRD8, DHFR, S100P, SCAF11, SMYD5, SRXN1
Column: 12943_2025_2235_MOESM1_ESM.xlsx-Supp_Tab_5_Organ_signature-Unnamed_1

Paper: PMC11889877
